Gene lists read by software from the paper's tables and supplementary files (Rummagene). Names were converted to human gene symbols, whatever the organism studied; row order is not kept.

Genes (9): CDC7, CDKN2A, DONSON, GNMT, HENMT1, HOXA1, TNFRSF25, XPR1, ZAP70
Column: medi-99-e22655-s005.xlsx-Disgenet_result-ensembl_gene_id; medi-99-e22655-s005.xlsx-Disgenet_result-external_gene_name
Caption: Supplemental Digital Content

Genes (1702): A2ML1, ABCA8, ABCA9, ABCC1, ABCC5, ABHD1, ABI3BP, ABLIM1, ABLIM2, ABRA, ACACB, ACADL, ACAN, ACAT1, ACD, ACER1, ACHE, ACKR1, ACP7, ACSM3, ACSM5, ACSS3, ACTA1, ACTG2, ACTL6A, ACTN1, ACTN2, ACY3, ACYP1, ADAM12, ADAM19, ADAM23, ADAMDEC1, ADAMTS12, ADAMTS14, ADAMTS2, ADAMTS7, ADAMTS8, ADAMTSL2, ADAR, ADCK5, ADCY2, ADGRF1, ADH1B, ADH7, ADHFE1, ADIPOQ, ADISSP, ADPRHL1, AEBP1, AGBL1, AGR2, AGT, AGTR1, AIM2, AK1, AKAP6, AKR1C1, AKR1C2, AKR1C3, ALDH1A1, ALDH1A2, ALDH3A1, ALDH6A1, ALG3, ALPK3, ALX1, AMIGO1, AMOT, AMPD1, ANGPT2, ANGPTL1, ANK2, ANKRD2, ANKRD23, ANKRD31, ANLN, ANO5, ANP32E, ANTXR2, ANXA1, ANXA9, AOC3, AOX1, AP2M1, AP3M2, AP5Z1, APBB1, APBB2, APOBEC2, APOBEC3D, APOBEC3G, APP, AQP1, AQP5, AQP7, AQP9, AR, ARFGAP1, ARHGAP11A, ARHGAP33, ARHGAP4, ARHGAP6, ARHGEF38, ARL13B, ARNT2, ARPP21, ART1, ART5, ARX, ASB10, ASB11, ASB12, ASB14, ASB15, ASB16, ASB4, ASB5, ASF1B, ASPA, ASPM, ASPN, ASPNAT, ASTN2, ATAD2, ATAD5, ATF5, ATOH8, ATP10B, ATP13A3, ATP13A4, ATP1A2, ATP1B4, ATP2A1, ATP2A3, ATP2B1, ATP2B2, ATP6V0D2, ATP6V1C1, ATP7B, ATP8A1, AUNIP, AURKA, AURKB, AZGP1, AZIN2, B3GALT1, B3GAT3, B3GNT6, B4GALNT4, BARX1, BATF2, BCAS1, BCL2L12, BCL2L15, BEND7, BEST3, BGN, BHMT2, BICDL2, BIN1, BIRC5, BMP1, BMX, BNIPL, BOP1, BPIFB1, BPIFB2, BPIFB6, BRAT1, BRCA1, BRICD5, BRIP1, BRSK1, BST2, BTN3A1, BTN3A3, BTNL9, BUB1, BUB1B, C10orf71, C15orf62, C16orf89, C1QB, C1QC, C1QTNF6, C1QTNF7, C1QTNF9, C1orf105, C1orf116, C2, C2CD4B, C4orf46, C4orf54, C6, C6orf132, C6orf58, C7, C8G, C9orf152, C9orf40, CA3, CA4, CA8, CABLES2, CABYR, CACNA1S, CACNB1, CACNG1, CACNG6, CADM2, CALD1, CALHM5, CALHM6, CALML6, CALU, CAMK2A, CAMK2B, CAND2, CAP2, CAPN14, CAPN3, CAPN5, CAPN6, CAPN9, CARD10, CARNS1, CASP5, CASQ1, CASQ2, CAV1, CAV2, CAV3, CAVIN2, CAVIN4, CBX3, CBX8, CCDC102B, CCDC14, CCDC160, CCDC69, CCDC77, CCDC8, CCL14, CCL2, CCL28, CCL3, CCL5, CCNA2, CCNB1, CCNB2, CCNE2, CCNF, CCNL2, CCRL2, CCSAP, CCT5, CD19, CD200R1, CD22, CD24, CD247, CD27, CD300LF, CD7, CD72, CD79A, CD84, CD86, CD8A, CDC20, CDC25A, CDC25C, CDC45, CDC6, CDC7, CDCA2, CDCA3, CDCA5, CDCA7, CDCA8, CDH11, CDH15, CDK1, CDK2, CDK4, CDKN2A, CDKN2C, CDKN3, CDNF, CDO1, CDT1, CEACAM5, CEACAM6, CEACAM7, CENPA, CENPE, CENPF, CENPH, CENPI, CENPK, CENPL, CENPM, CENPN, CENPO, CENPQ, CENPU, CEP131, CEP19, CEP55, CEP97, CERCAM, CES1, CFL2, CFTR, CGN, CGNL1, CHAD, CHAF1A, CHAF1B, CHDH, CHEK1, CHEK2, CHGB, CHIT1, CHML, CHN1, CHPF, CHPT1, CHRDL1, CHRM1, CHRNA10, CHST4, CHST7, CHST9, CHSY3, CHTF18, CIDEC, CILP, CIP2A, CIROZ, CIT, CKAP2, CKAP2L, CKM, CKMT2, CKS1B, CKS2, CLCN1, CLCN2, CLDN10, CLDN11, CLDN17, CLDN20, CLDN9, CLEC10A, CLEC11A, CLEC3B, CLEC4E, CLIC3, CLIC4, CLIC5, CLIC6, CLPTM1L, CLSPN, CLU, CLUL1, CMPK2, CMTM3, CMYA5, CNFN, CNIH2, CNMD, CNN1, CNPY4, COBL, COCH, COL10A1, COL11A1, COL12A1, COL17A1, COL18A1, COL1A1, COL1A2, COL23A1, COL3A1, COL4A1, COL4A2, COL5A1, COL5A2, COL5A3, COL6A1, COL6A2, COL6A3, COL8A1, COL8A2, COL9A2, COLEC11, COQ10A, COQ8A, CORO6, COX6A2, COX6B2, COX7A1, CPAP, CPEB3, CPEB4, CPXM1, CR2, CRACR2B, CRCT1, CRISP2, CRISP3, CRNN, CRYAB, CRYBG2, CRYM, CSGALNACT2, CSRP3, CSTA, CSTB, CTHRC1, CTLA4, CTNNA3, CTSZ, CTTNBP2, CX3CR1, CXCL10, CXCL11, CXCL12, CXCL13, CXCL17, CXCL8, CXCL9, CXCR2, CXCR3, CXCR4, CXXC4, CYBB, CYP26B1, CYP2C18, CYP2E1, CYP2F1, CYP2W1, CYP3A5, CYP4B1, CYP4F11, CYP4F12, CYP4F22, CYP4X1, CYRIB, CYSLTR1, CYSRT1, DBF4, DCLRE1B, DCT, DDIT4L, DDX11, DDX39A, DDX60, DDX60L, DEPDC1, DEPDC1B, DEPTOR, DERL3, DES, DHRS7C, DHX58, DIAPH3, DIRAS1, DKK4, DLGAP5, DLK1, DMBT1, DMD, DMRTA2, DNA2, DNAJB11, DNMT1, DOCK5, DOK3, DOK5, DONSON, DPEP1, DPF3, DPH7, DPT, DRD2, DSC1, DSCC1, DSN1, DTL, DTNA, DTX3L, DTYMK, DUOX1, DUSP26, DUSP29, DVL3, DYNAP, E2F1, E2F7, ECE2, ECEL1, ECM1, ECRG4, ECT2, EDARADD, EDN3, EDNRA, EDNRB, EEF1A2, EFHD1, EGF, EHD2, EHF, EIF2AK2, ELF3, EMCN, EMILIN1, EMP1, EMP3, ENDOU, ENO3, ENPP3, ENPP4, ENTPD8, ENTR1, ENTREP1, EOMES, EPCAM, EPDR1, EPHX2, EPM2A, EPS8L1, EPSTI1, ERBB4, ERCC6L, ERN2, ESCO2, ESM1, ESRRG, ETS1, ETV7, EVA1A, EVA1B, EVPL, EXO1, EXTL1, EXTL2, EYA2, EZH2, F10, F2R, F2RL2, FAAP24, FABP3, FABP6, FAM110D, FAM111A, FAM111B, FAM13C, FAM149A, FAM177B, FAM180B, FAM240C, FAM3B, FAM3D, FANCA, FANCC, FANCD2, FANCG, FANCI, FAP, FASLG, FBP2, FBXL6, FBXO40, FBXO45, FBXO5, FCER1G, FCGR1A, FCGR2A, FCGR3A, FCN2, FCRL5, FCRLA, FEM1A, FEN1, FGF18, FGF6, FGF7, FGFBP2, FGFR4, FHIT, FHL1, FHL3, FHL5, FILIP1, FIRRM, FITM1, FKBP10, FKBP14, FKBP9, FLNC, FLVCR1, FMNL3, FN1, FNDC1, FNDC3B, FNDC4, FNDC5, FOXE1, FOXI1, FOXI2, FOXM1, FOXP3, FOXRED2, FOXS1, FPR3, FRMD3, FSD2, FUT3, FUT6, FXYD1, FYB2, FYCO1, FZD2, FZD4, GABBR1, GADD45G, GALNT10, GALNT16, GALNT5, GAP43, GASK1A, GBP1, GBP5, GBP6, GCNT3, GCOM1, GCSAM, GDF10, GDPD3, GEN1, GFRA1, GGH, GGT5, GGTA1, GINS1, GINS2, GINS4, GIPC3, GJB1, GJC3, GLYATL1, GLYATL2, GMNN, GMPS, GNA12, GNA14, GNE, GNG7, GNG8, GNLY, GOLGA8A, GOLGA8B, GPD1, GPD1L, GPIHBP1, GPR12, GPR174, GPR25, GPR84, GPT, GPX7, GPX8, GRB14, GREM1, GREM2, GRHL3, GRP, GSDMD, GTSE1, GUCY1A1, GUCY1B1, GZMA, GZMB, GZMH, H1-10, H1-2, H2AC13, H2AC20, H2AC8, H2AX, H2AZ1, H2BC11, H2BC12, H2BC4, H2BC5, H2BC8, H3C10, H4C5, H4C8, H4C9, HAPLN3, HASPIN, HAUS7, HAUS8, HAVCR2, HBQ1, HELLS, HELZ2, HERC5, HES4, HEYL, HHATL, HHIPL1, HID1, HJURP, HJV, HK3, HLA-A, HLA-B, HLA-C, HLA-DOB, HLA-F, HLF, HLTF, HMGB2, HMGB3, HMGCS2, HMMR, HOPX, HOXB5, HOXB6, HP, HPS3, HRC, HROB, HSH2D, HSPB2, HSPB6, HSPB7, HSPB8, HSPBAP1, HSPG2, HTRA1, HTRA3, ICA1, ICOS, IDO1, IER5L, IFI27, IFI30, IFI35, IFI44, IFI44L, IFI6, IFIH1, IFIT1, IFIT2, IFIT3, IFITM1, IFITM3, IFNG, IGDCC4, IGF1, IGFBP6, IGFBP7, IGLL5, IKBIP, IKZF2, IKZF3, IL12RB1, IL12RB2, IL15RA, IL17D, IL17REL, IL18BP, IL1A, IL1B, IL1RN, IL21R, IL27RA, IL2RA, IL2RG, IL36A, IL4I1, INHBA, INMT, IP6K3, IPO9, IQGAP3, IRF4, IRF7, IRF9, ISG15, ISG20, ISLR, ISYNA1, ITGA1, ITGA11, ITGA3, ITGA5, ITGA6, ITGA7, ITGAM, ITGAX, ITGB1BP2, ITGB4, ITM2A, ITPKA, IZUMO4, JAK3, JPH1, JPH2, JSRP1, KAT2A, KAT2B, KBTBD12, KCNA7, KCNAB2, KCNB1, KCNE4, KCNJ11, KCNJ18, KCNMB1, KCNS1, KCNT1, KDELR3, KHDC4, KIAA0319, KIF11, KIF14, KIF15, KIF18A, KIF18B, KIF20A, KIF20B, KIF22, KIF23, KIF24, KIF26B, KIF2C, KIF4A, KIFC1, KIRREL1, KLHDC7A, KLHL17, KLHL30, KLHL31, KLHL33, KLHL34, KLHL38, KLHL40, KLHL41, KLK11, KLK12, KLK13, KLK4, KMT5C, KNL1, KNSTRN, KNTC1, KPNA2, KREMEN2, KRT13, KRT14, KRT17, KRT36, KRT37, KRT4, KRT7, KRT78, LAG3, LAGE3, LAMA3, LAMA4, LAMB1, LAMB3, LAMC1, LAMC2, LAMP5, LAX1, LBX1, LCK, LDB3, LDHC, LGALS1, LGALS12, LGALS3BP, LGI2, LGR5, LHFPL1, LIG1, LILRB1, LILRB2, LILRB4, LIMCH1, LIMD2, LIN9, LINC02798, LIPE, LMCD1, LMNB1, LMNB2, LMOD1, LMOD2, LMOD3, LONRF2, LOXL1, LOXL2, LOXL3, LPL, LRP8, LRR1, LRRC14B, LRRC15, LRRC2, LRRC26, LRRC30, LRRC31, LRRC39, LRRC4B, LRRC4C, LRRC8C, LRRN4CL, LRTM1, LSAMP, LSMEM1, LTA, LTBP2, LTF, LUM, LY6E, LYZ, MACC1, MAD2L1, MAD2L2, MAGOHB, MAL, MALL, MAMDC4, MAN1C1, MANSC1, MAP3K21, MAPT, MASTL, MB, MCIDAS, MCM10, MCM2, MCM3, MCM4, MCM5, MCM6, MCM7, MCM8, MDC1, MED10, MED30, MEDAG, MEF2C, MEI1, MEIS3, MELK, MEOX2, MEST, MEX3A, MFAP2, MFAP4, MGAM2, MGAT3, MGME1, MGP, MIA, MICAL2, MICALL2, MIF, MIIP, MIS18A, MITF, MKI67, MKRN2OS, MLF1, MLIP, MLPH, MMP11, MMP14, MMP16, MMP2, MMRN1, MND1, MPZ, MRC1, MRPL47, MS4A1, MSH6, MSI1, MSR1, MTERF3, MTFR2, MUC1, MUC20, MUC21, MUC4, MUC5AC, MUC5B, MUC7, MUSTN1, MX1, MX2, MXD3, MXRA5, MXRA8, MYADML2, MYBL2, MYBPC1, MYBPC2, MYF6, MYH2, MYH6, MYH7, MYH7B, MYL1, MYL11, MYL2, MYL3, MYLK2, MYLK3, MYLK4, MYO10, MYO18B, MYOC, MYOD1, MYOM1, MYOM2, MYOM3, MYOT, MYOZ1, MYOZ2, MYOZ3, MYPN, MYRIP, MYZAP, MZB1, N4BP3, NASP, NAT14, NBEA, NBEAL2, NCAPD2, NCAPG, NCAPG2, NCAPH, NCBP2, NCCRP1, NCF1, NCLN, NCMAP, NDC80, NDNF, NEB, NEIL3, NEK2, NEMP1, NEURL1, NEXN, NFE2L3, NICOL1, NID2, NIPSNAP3B, NKAIN2, NKAPL, NKG7, NKX2-3, NKX3-1, NKX3-2, NLGN2, NLRC5, NMI, NMRK2, NOSTRIN, NOVA1, NOX4, NPTX2, NR3C2, NR4A3, NRAP, NREP, NRM, NSD2, NSUN7, NT5C1A, NT5E, NTM, NTRK2, NTRK3, NUAK1, NUDCD1, NUDT1, NUF2, NUP155, NUP210, NUP62CL, NUSAP1, NXPE2, NXPH3, OAS1, OAS2, OAS3, OASL, OBSCN, OCLN, OGN, OIP5, OLFM1, OLFML2B, OPN1SW, OR2I1, ORC1, ORC6, OSCAR, OSM, P3H1, P3H3, P3H4, P4HA2, P4HA3, PABPC1L, PACC1, PACRG, PADI2, PAFAH1B3, PAG1, PAGE2, PANX2, PAPLN, PAQR4, PARP10, PARP12, PARP14, PAX9, PBK, PBX1, PBX4, PCDH12, PCDH17, PCLAF, PCNA, PCSK1N, PDCD1, PDE1A, PDE4DIP, PDGFD, PDGFRB, PDK4, PDLIM3, PDZRN3, PEBP4, PFKFB1, PFKM, PGCKA1, PGM5, PHF19, PHKG1, PHYH, PI16, PI3, PIGR, PIGX, PIK3CD, PIK3R1, PILRA, PILRB, PIM2, PIMREG, PIP, PIP5K1B, PITX1, PITX3, PKIA, PKMYT1, PKNOX2, PLA2G2A, PLA2G2D, PLA2G7, PLAC9, PLBD2, PLCL1, PLEK2, PLEKHA7, PLEKHB1, PLEKHG4, PLEKHS1, PLIN1, PLIN4, PLIN5, PLK1, PLK4, PLN, PLOD1, PLPP7, PLSCR1, PLXND1, PMEL, PMEPA1, PML, PNOC, POC1A, PODN, POFUT1, POGLUT2, POLA2, POLD1, POLE, POLE2, POLQ, POLR2H, POPDC2, POSTN, POU2AF1, POU2F2, PPDPFL, PPL, PPM1L, PPM1N, PPP1R12B, PPP1R1A, PPP1R3A, PPP1R9A, PRC1, PRF1, PRIM1, PRIM2, PRKAA2, PRKAG3, PRKDC, PRKN, PROK2, PROM1, PRR11, PRR15L, PRR32, PRR4, PRRT3, PRSS27, PRUNE2, PSMB9, PSMC3IP, PSMD2, PSMG3, PSRC1, PSTPIP1, PTGDS, PTGES3L, PTGFR, PTGIR, PTK7, PTN, PTPDC1, PTPN7, PTTG1, PXDN, PXN, PYCR3, PYGM, QSOX2, RAB11FIP1, RAB33A, RAB34, RAB42, RAB6B, RAB9B, RAC3, RACGAP1, RAD21, RAD51, RAD51AP1, RAD54L, RAET1E, RAI2, RANBP1, RAPSN, RASAL1, RASL11B, RBFOX1, RBL1, RBM24, RBM47, RCAN2, RCCD1, RCN3, RECQL4, RELB, RELN, RETREG1, RFC3, RFC4, RFC5, RFWD3, RHCG, RHEBL1, RIC3, RIGI, RIIAD1, RIPOR3, RMI2, RMND5B, RNASE2, RNASE4, RNASEH2A, RNF150, RNF157, RNF180, RNF222, RNF223, RNF224, RNF225, ROPN1, ROPN1B, RORB, RORC, RPA3, RPL39L, RPL3L, RPTN, RRM2, RSAD2, RSPO1, RSRC1, RTN2, RTP3, RTP4, RTTN, RUNX3, RYR1, S100A1, S100A14, S100A8, S100A9, SAA4, SAC3D1, SAMD1, SAMD9L, SASH1, SASS6, SATB1, SBSN, SCARA3, SCARF2, SCEL, SCGB3A1, SCHIP1, SCN1B, SCN4A, SCNN1A, SCRG1, SDK1, SELENBP1, SELL, SEM1, SEMA3C, SEMA3E, SEMA3G, SEMA6C, SEMA6D, SENP5, SERPINA5, SERPINB1, SERPINE1, SERPINH1, SFRP4, SGCA, SGCG, SGO1, SGO2, SH2D1A, SH3BGR, SH3BGRL2, SHCBP1, SHFL, SHISA2, SHISA3, SHISA4, SIGLEC1, SIGLEC10, SIGLEC14, SIGLEC7, SIGMAR1, SIRPB2, SIRPG, SKA1, SKA2, SKA3, SKP2, SLA2, SLAMF6, SLAMF7, SLAMF8, SLC11A1, SLC13A2, SLC13A4, SLC15A2, SLC15A3, SLC16A6, SLC1A7, SLC25A36, SLC25A4, SLC26A4, SLC29A4, SLC2A4, SLC30A2, SLC34A2, SLC35G1, SLC36A2, SLC37A1, SLC39A14, SLC39A4, SLC44A4, SLC4A4, SLC51B, SLC52A1, SLC52A2, SLC5A8, SLC68A1, SLC7A11, SLC7A7, SLC8A3, SLCO1A2, SLCO5A1, SLN, SLPI, SLURP1, SMARCD3, SMC2, SMC4, SMCO1, SMIM31, SMIM5, SMPX, SMTNL1, SMTNL2, SMYD1, SNAI2, SNED1, SNRPB, SNTA1, SNTB1, SOBP, SOCS1, SOD3, SORBS1, SOWAHB, SOX17, SOX2, SP100, SP110, SPAG4, SPAG5, SPARC, SPARCL1, SPC24, SPC25, SPDEF, SPEG, SPIB, SPINK5, SPINK7, SPNS2, SPNS3, SPOCK2, SPON2, SPRR1A, SPRR2A, SPRR2F, SPRR3, SPRY1, SPRY4, SPTB, SPX, SRL, SRPK3, ST6GALNAC1, STAC2, STAC3, STAR, STAT1, STAT2, STBD1, STIL, STK10, STK17A, STK3, STMN1, STRIT1, STX2, STYXL2, SULF1, SULT2B1, SUV39H1, SV2A, SVIL, SVIP, SYDE1, SYNC, SYNM, SYNPO2, SYNPO2L, SYPL2, TACC3, TACR1, TAF1A, TAP1, TAP2, TBC1D31, TBL1XR1, TBX15, TBX2, TBXA2R, TCAP, TCEA3, TCEAL5, TCEAL7, TCF19, TCF3, TCL1A, TCN1, TCOF1, TCP11, TEDC1, TEDC2, TENM3, TENT5B, TF, TFF3, TGFB3, TGFBI, TGM1, TGM3, TGM5, THBS2, THEMIS2, THY1, TICRR, TIGIT, TIMELESS, TJP3, TK1, TLCD3B, TLCD4, TLL1, TLR6, TLR8, TM7SF2, TMC5, TMC8, TMEM106C, TMEM119, TMEM132C, TMEM143, TMEM150B, TMEM178A, TMEM182, TMEM233, TMEM270, TMEM38A, TMEM44, TMEM45B, TMEM52, TMOD1, TMPRSS11A, TMPRSS11B, TMPRSS11E, TMPRSS2, TMPRSS5, TMSB10, TMSB15A, TNFRSF25, TNFRSF4, TNFSF13B, TNMD, TNNC1, TNNC2, TNNI1, TNNI2, TNNT1, TNNT3, TNS1, TNXB, TONSL, TOP1MT, TOP2A, TOPBP1, TOX3, TP53I13, TPM1, TPM2, TPX2, TRAF1, TRAF2, TRAF3IP3, TRAIP, TRARG1, TRDN, TRIM54, TRIM55, TRIM59, TRIM63, TRIM72, TRIO, TRIP13, TROAP, TRPV2, TRPV3, TSGA10, TSHZ3, TSPAN18, TSPAN6, TSPAN8, TTC22, TTC9, TTK, TTN, TTPAL, TTYH3, TUBB, TWIST1, TXLNB, TXNRD1, TYMP, TYMS, TYR, TYRP1, U2SURP, UBD, UBE2C, UBE2L6, UBE2S, UBE2T, UBXN7, UCP3, UHRF1, UNC45B, UPK3A, USP13, USP18, VAMP1, VCAM1, VCAN, VEGFC, VEGFD, VGF, VGLL2, VPREB3, VRK1, VSIG10L, VSIG2, VSIG8, WARS1, WDHD1, WDR53, WDR76, WDR86, WFDC12, WFDC2, WNT10B, WNT2, WNT7A, XAF1, XIRP1, XIRP2, XRCC3, XXYLT1, YBX2, YDJC, YEATS2, YIPF7, YJEFN3, ZAP70, ZBP1, ZBTB47, ZBTB7C, ZG16B, ZHX1-C8orf76, ZIC1, ZMYND12, ZNF106, ZNF185, ZNF280C, ZNF281, ZNF367, ZNF385D, ZNF469, ZNF484, ZNF662, ZNF683, ZNF750, ZNF853, ZWILCH, ZWINT
Column: medi-99-e22655-s006.xlsx-pagerank_score-id
Caption: Supplemental Digital Content

Genes (14): ASF1B, CALD1, CD27, CD79A, EVPL, FCRL5, IKZF2, LAMA4, NUSAP1, PDGFRB, PPL, PRSS27, PXN, SULT2B1
Column: medi-99-e22655-s006.xlsx-Disgenet_result-ensembl_gene_id; medi-99-e22655-s006.xlsx-Disgenet_result-external_gene_name
Caption: Supplemental Digital Content

Paper: PMC7717835
